Paper: PMC13535317
Source: Rummagene, which extracts columns of genes from supplementary tables. Genes are given as human symbols even where the study used another organism, and not in the table's order.

Column: mct-25-0449_supplementary_figure_4_suppsf4.pdf-2-score
Genes (5): CDC20, CDC25A, CDK1, ESPL1, TTK
